Paper: PMC5517040 (part 6 of 40)
Gene lists read by software from the paper's tables and supplementary files (Rummagene). Names were converted to human gene symbols, whatever the organism studied; row order is not kept.

Column: pcbi.1005633.s004.xlsx-Table_S2-Unnamed_445
Caption: different, e.g., there were 1553 sDNB genes for adult s7, 696 for adult s5 (**S2 Table**)  sDNB and early-warning signals based on single sample.(XLSX)  Click here for additional data file
Genes (8): IFI6, PLAAT3, PJA2, RAD23A, MELK, DYNLT1, TANK, PPP4R2

Column: pcbi.1005633.s004.xlsx-Table_S2-Unnamed_446
Caption: different, e.g., there were 1553 sDNB genes for adult s7, 696 for adult s5 (**S2 Table**)  sDNB and early-warning signals based on single sample.(XLSX)  Click here for additional data file
Genes (8): RLN1, TMPO, FFAR2, SNRPD1, CDC42EP2, DUSP6, TUBB, RBCK1

Column: pcbi.1005633.s004.xlsx-Table_S2-Unnamed_447
Caption: different, e.g., there were 1553 sDNB genes for adult s7, 696 for adult s5 (**S2 Table**)  sDNB and early-warning signals based on single sample.(XLSX)  Click here for additional data file
Genes (8): FMR1, LMO2, KRT17, SERPINB1, POLR3G, FUT4, RNF25, GALNT3

Column: pcbi.1005633.s004.xlsx-Table_S2-Unnamed_448
Caption: different, e.g., there were 1553 sDNB genes for adult s7, 696 for adult s5 (**S2 Table**)  sDNB and early-warning signals based on single sample.(XLSX)  Click here for additional data file
Genes (8): TLR5, NCKAP1, HNRNPH1, PSEN1, RPH3AL, PPP4R2, RETREG2, FKBP1A

Column: pcbi.1005633.s004.xlsx-Table_S2-Unnamed_449
Caption: different, e.g., there were 1553 sDNB genes for adult s7, 696 for adult s5 (**S2 Table**)  sDNB and early-warning signals based on single sample.(XLSX)  Click here for additional data file
Genes (8): HLA-DMA, TOR3A, SEC62, SMAD3, TMEM140, ZBBX, NID2, CYP2C8

Column: pcbi.1005633.s004.xlsx-Table_S2-Unnamed_450
Caption: different, e.g., there were 1553 sDNB genes for adult s7, 696 for adult s5 (**S2 Table**)  sDNB and early-warning signals based on single sample.(XLSX)  Click here for additional data file
Genes (8): RPL37, DOCK4, BMERB1, CDC42EP3, NPL, NFKBIE, ANXA3, COL2A1

Column: pcbi.1005633.s004.xlsx-Table_S2-Unnamed_451
Caption: different, e.g., there were 1553 sDNB genes for adult s7, 696 for adult s5 (**S2 Table**)  sDNB and early-warning signals based on single sample.(XLSX)  Click here for additional data file
Genes (8): NFIL3, PSMA4, SOCS3, SRGN, ATAD2, MRPS18A, C14orf93, FBXO9

Column: pcbi.1005633.s004.xlsx-Table_S2-Unnamed_452
Caption: different, e.g., there were 1553 sDNB genes for adult s7, 696 for adult s5 (**S2 Table**)  sDNB and early-warning signals based on single sample.(XLSX)  Click here for additional data file
Genes (8): MTCH2, RBFOX2, ZNF91, SP140L, OSM, C1GALT1, LYRM1, IFITM1

Column: pcbi.1005633.s004.xlsx-Table_S2-Unnamed_453
Caption: different, e.g., there were 1553 sDNB genes for adult s7, 696 for adult s5 (**S2 Table**)  sDNB and early-warning signals based on single sample.(XLSX)  Click here for additional data file
Genes (8): FGL2, TDRD7, SNX1, KRT75, TASL, PHF21A, CISD1, PHLDA2

Column: pcbi.1005633.s004.xlsx-Table_S2-Unnamed_454
Caption: different, e.g., there were 1553 sDNB genes for adult s7, 696 for adult s5 (**S2 Table**)  sDNB and early-warning signals based on single sample.(XLSX)  Click here for additional data file
Genes (8): CBLN1, MSL3, SS18, CAMK1, SNX10, FERMT1, RAB29, SEC24D

Column: pcbi.1005633.s004.xlsx-Table_S2-Unnamed_455
Caption: different, e.g., there were 1553 sDNB genes for adult s7, 696 for adult s5 (**S2 Table**)  sDNB and early-warning signals based on single sample.(XLSX)  Click here for additional data file
Genes (8): DLK1, LAIR1, ACP2, TFAM, SELENBP1, STMN3, SNRPD1, CASP4

Column: pcbi.1005633.s004.xlsx-Table_S2-Unnamed_456
Caption: different, e.g., there were 1553 sDNB genes for adult s7, 696 for adult s5 (**S2 Table**)  sDNB and early-warning signals based on single sample.(XLSX)  Click here for additional data file
Genes (8): TAS2R8, SLK, TENT5A, CYB5R4, UBE2L6, TMED1, KDELR3, CYB561

Column: pcbi.1005633.s004.xlsx-Table_S2-Unnamed_457
Caption: different, e.g., there were 1553 sDNB genes for adult s7, 696 for adult s5 (**S2 Table**)  sDNB and early-warning signals based on single sample.(XLSX)  Click here for additional data file
Genes (8): GSTO1, RAB8A, HSP90AA1, TLR5, SPP1, PPM1A, AKAP7, CTSB

Column: pcbi.1005633.s004.xlsx-Table_S2-Unnamed_458
Caption: different, e.g., there were 1553 sDNB genes for adult s7, 696 for adult s5 (**S2 Table**)  sDNB and early-warning signals based on single sample.(XLSX)  Click here for additional data file
Genes (8): HLA-DMB, CADM1, ATG3, TRIM25, MAP3K7CL, IFITM1, CKS2, ZNF132

Column: pcbi.1005633.s004.xlsx-Table_S2-Unnamed_459
Caption: different, e.g., there were 1553 sDNB genes for adult s7, 696 for adult s5 (**S2 Table**)  sDNB and early-warning signals based on single sample.(XLSX)  Click here for additional data file
Genes (8): ING3, FCN1, LY6E, RBCK1, TUBA1C, ANXA4, RPP21, RIPK2

Column: pcbi.1005633.s004.xlsx-Table_S2-Unnamed_460
Caption: different, e.g., there were 1553 sDNB genes for adult s7, 696 for adult s5 (**S2 Table**)  sDNB and early-warning signals based on single sample.(XLSX)  Click here for additional data file
Genes (8): GOSR2, CTSV, PLEK2, ARL15, HIGD1A, ELF4, MPPED2, DUSP4

Column: pcbi.1005633.s004.xlsx-Table_S2-Unnamed_461
Caption: different, e.g., there were 1553 sDNB genes for adult s7, 696 for adult s5 (**S2 Table**)  sDNB and early-warning signals based on single sample.(XLSX)  Click here for additional data file
Genes (8): GLUD1, TMEM11, IGF2, FUT4, CPM, ANXA3, PHF11, CHRNB1

Column: pcbi.1005633.s004.xlsx-Table_S2-Unnamed_462
Caption: different, e.g., there were 1553 sDNB genes for adult s7, 696 for adult s5 (**S2 Table**)  sDNB and early-warning signals based on single sample.(XLSX)  Click here for additional data file
Genes (8): MSH3, DHRS9, GABARAP, OR10J1, TXN2, BATF, TPI1, PEX2

Column: pcbi.1005633.s004.xlsx-Table_S2-Unnamed_463
Caption: different, e.g., there were 1553 sDNB genes for adult s7, 696 for adult s5 (**S2 Table**)  sDNB and early-warning signals based on single sample.(XLSX)  Click here for additional data file
Genes (8): TAPBPL, SLC39A14, IL15RA, CNTLN, MRM2, MOB4, POLD4, SPTLC2

Column: pcbi.1005633.s004.xlsx-Table_S2-Unnamed_464
Caption: different, e.g., there were 1553 sDNB genes for adult s7, 696 for adult s5 (**S2 Table**)  sDNB and early-warning signals based on single sample.(XLSX)  Click here for additional data file
Genes (7): LSM4, EMP2, CAPZA1, GNL3L, MIS18BP1, DNAJC1, NAGK

Column: pcbi.1005633.s004.xlsx-Table_S2-Unnamed_465
Caption: different, e.g., there were 1553 sDNB genes for adult s7, 696 for adult s5 (**S2 Table**)  sDNB and early-warning signals based on single sample.(XLSX)  Click here for additional data file
Genes (7): SECTM1, SLFN12, SOD2, YIPF1, SERINC1, TWIST1, PIGK

Column: pcbi.1005633.s004.xlsx-Table_S2-Unnamed_466
Caption: different, e.g., there were 1553 sDNB genes for adult s7, 696 for adult s5 (**S2 Table**)  sDNB and early-warning signals based on single sample.(XLSX)  Click here for additional data file
Genes (7): TSC22D2, NAGK, SIRPB1, MSRB1, RASSF4, NDUFB3, DOP1A

Column: pcbi.1005633.s004.xlsx-Table_S2-Unnamed_467
Caption: different, e.g., there were 1553 sDNB genes for adult s7, 696 for adult s5 (**S2 Table**)  sDNB and early-warning signals based on single sample.(XLSX)  Click here for additional data file
Genes (7): PLEK, TFAP2A, LTBP2, ERH, ATF5, SLC39A1, DCTN6

Column: pcbi.1005633.s004.xlsx-Table_S2-Unnamed_468
Caption: different, e.g., there were 1553 sDNB genes for adult s7, 696 for adult s5 (**S2 Table**)  sDNB and early-warning signals based on single sample.(XLSX)  Click here for additional data file
Genes (7): CD164, PRKCI, STEAP4, MBNL1, MAD2L1BP, ANGPT4, GEMIN6

Column: pcbi.1005633.s004.xlsx-Table_S2-Unnamed_469
Caption: different, e.g., there were 1553 sDNB genes for adult s7, 696 for adult s5 (**S2 Table**)  sDNB and early-warning signals based on single sample.(XLSX)  Click here for additional data file
Genes (7): H4C1, PJA2, C1GALT1C1, TCF7L2, WFDC1, ZNF267, CLTA

Column: pcbi.1005633.s004.xlsx-Table_S2-Unnamed_470
Caption: different, e.g., there were 1553 sDNB genes for adult s7, 696 for adult s5 (**S2 Table**)  sDNB and early-warning signals based on single sample.(XLSX)  Click here for additional data file
Genes (7): PCNP, TMEM62, IL6ST, NPM1, TSC22D2, ARPC1A, OSTF1

Column: pcbi.1005633.s004.xlsx-Table_S2-Unnamed_471
Caption: different, e.g., there were 1553 sDNB genes for adult s7, 696 for adult s5 (**S2 Table**)  sDNB and early-warning signals based on single sample.(XLSX)  Click here for additional data file
Genes (7): DESI1, DAG1, SP100, FSTL1, RABEP1, NGB, EPCAM

Column: pcbi.1005633.s004.xlsx-Table_S2-Unnamed_472
Caption: different, e.g., there were 1553 sDNB genes for adult s7, 696 for adult s5 (**S2 Table**)  sDNB and early-warning signals based on single sample.(XLSX)  Click here for additional data file
Genes (7): CDKN3, BATF, ZC3HAV1, SLC25A28, RMND5B, CALM2, GPX1

Column: pcbi.1005633.s004.xlsx-Table_S2-Unnamed_473
Caption: different, e.g., there were 1553 sDNB genes for adult s7, 696 for adult s5 (**S2 Table**)  sDNB and early-warning signals based on single sample.(XLSX)  Click here for additional data file
Genes (7): ARPC1A, CRYAB, TUBA1B, LGALS9, FAM174C, OAS3, MTMR11

Column: pcbi.1005633.s004.xlsx-Table_S2-Unnamed_474
Caption: different, e.g., there were 1553 sDNB genes for adult s7, 696 for adult s5 (**S2 Table**)  sDNB and early-warning signals based on single sample.(XLSX)  Click here for additional data file
Genes (7): GBP2, RHAG, CD59, CCR1, NXT2, KLK6, ACBD3

Column: pcbi.1005633.s004.xlsx-Table_S2-Unnamed_475
Caption: different, e.g., there were 1553 sDNB genes for adult s7, 696 for adult s5 (**S2 Table**)  sDNB and early-warning signals based on single sample.(XLSX)  Click here for additional data file
Genes (7): SOBP, FLI1, ACSL3, FKBP15, RSAD2, PFDN2, LAP3

Column: pcbi.1005633.s004.xlsx-Table_S2-Unnamed_476
Caption: different, e.g., there were 1553 sDNB genes for adult s7, 696 for adult s5 (**S2 Table**)  sDNB and early-warning signals based on single sample.(XLSX)  Click here for additional data file
Genes (7): PLGRKT, SNX13, RHBDF1, COPS2, QRSL1, HPSE, SERPINB1

Column: pcbi.1005633.s004.xlsx-Table_S2-Unnamed_477
Caption: different, e.g., there were 1553 sDNB genes for adult s7, 696 for adult s5 (**S2 Table**)  sDNB and early-warning signals based on single sample.(XLSX)  Click here for additional data file
Genes (7): ITGB6, WSB2, CXCL10, HSPA1B, TNFAIP3, DAP, LARP7

Column: pcbi.1005633.s004.xlsx-Table_S2-Unnamed_478
Caption: different, e.g., there were 1553 sDNB genes for adult s7, 696 for adult s5 (**S2 Table**)  sDNB and early-warning signals based on single sample.(XLSX)  Click here for additional data file
Genes (7): THOC5, ZNF35, RSAD2, UFM1, PPCDC, PLOD3, MAD2L1BP

Column: pcbi.1005633.s004.xlsx-Table_S2-Unnamed_479
Caption: different, e.g., there were 1553 sDNB genes for adult s7, 696 for adult s5 (**S2 Table**)  sDNB and early-warning signals based on single sample.(XLSX)  Click here for additional data file
Genes (7): CCRL2, EFEMP1, PIN4, S100A8, NUP62, ARHGEF10L, UNC93B1

Column: pcbi.1005633.s004.xlsx-Table_S2-Unnamed_480
Caption: different, e.g., there were 1553 sDNB genes for adult s7, 696 for adult s5 (**S2 Table**)  sDNB and early-warning signals based on single sample.(XLSX)  Click here for additional data file
Genes (7): MILR1, PLAC8, PANK2, POMGNT1, PTPRF, NPY5R, RAB8B

Column: pcbi.1005633.s004.xlsx-Table_S2-Unnamed_481
Caption: different, e.g., there were 1553 sDNB genes for adult s7, 696 for adult s5 (**S2 Table**)  sDNB and early-warning signals based on single sample.(XLSX)  Click here for additional data file
Genes (7): CCR1, TRAM1, HLA-DRB1, IMPA1, ACBD3, BNIP3, NFKBIE

Column: pcbi.1005633.s004.xlsx-Table_S2-Unnamed_482
Caption: different, e.g., there were 1553 sDNB genes for adult s7, 696 for adult s5 (**S2 Table**)  sDNB and early-warning signals based on single sample.(XLSX)  Click here for additional data file
Genes (7): SIPA1L1, ABCA1, SOCS3, RSL24D1, BST1, LMO4, PICALM

Column: pcbi.1005633.s004.xlsx-Table_S2-Unnamed_483
Caption: different, e.g., there were 1553 sDNB genes for adult s7, 696 for adult s5 (**S2 Table**)  sDNB and early-warning signals based on single sample.(XLSX)  Click here for additional data file
Genes (7): FPGT, ACTR6, STK3, STOM, TMX1, GPRC5B, TLR7

Column: pcbi.1005633.s004.xlsx-Table_S2-Unnamed_484
Caption: different, e.g., there were 1553 sDNB genes for adult s7, 696 for adult s5 (**S2 Table**)  sDNB and early-warning signals based on single sample.(XLSX)  Click here for additional data file
Genes (7): ACAT1, TRIM26, RBCK1, FXYD6, PLP1, H3C3, MAP3K2

Column: pcbi.1005633.s004.xlsx-Table_S2-Unnamed_485
Caption: different, e.g., there were 1553 sDNB genes for adult s7, 696 for adult s5 (**S2 Table**)  sDNB and early-warning signals based on single sample.(XLSX)  Click here for additional data file
Genes (7): GAPDH, UGCG, GFUS, SNAI1, PLEKHO1, NT5C2, LGALS3BP

Column: pcbi.1005633.s004.xlsx-Table_S2-Unnamed_486
Caption: different, e.g., there were 1553 sDNB genes for adult s7, 696 for adult s5 (**S2 Table**)  sDNB and early-warning signals based on single sample.(XLSX)  Click here for additional data file
Genes (7): GPR31, TMX1, RPL39L, MRPL24, CALML4, SLK, CDC27

Column: pcbi.1005633.s004.xlsx-Table_S2-Unnamed_487
Caption: different, e.g., there were 1553 sDNB genes for adult s7, 696 for adult s5 (**S2 Table**)  sDNB and early-warning signals based on single sample.(XLSX)  Click here for additional data file
Genes (7): TNFRSF17, PPCDC, ARPC1A, CEPT1, PANK2, FOXN2, CD300A

Column: pcbi.1005633.s004.xlsx-Table_S2-Unnamed_488
Caption: different, e.g., there were 1553 sDNB genes for adult s7, 696 for adult s5 (**S2 Table**)  sDNB and early-warning signals based on single sample.(XLSX)  Click here for additional data file
Genes (7): RP2, HSPA2, TRMT112, MIA3, HDGF, CD36, HSPH1

Column: pcbi.1005633.s004.xlsx-Table_S2-Unnamed_489
Caption: different, e.g., there were 1553 sDNB genes for adult s7, 696 for adult s5 (**S2 Table**)  sDNB and early-warning signals based on single sample.(XLSX)  Click here for additional data file
Genes (7): PPP2R3C, KARS1, MUC1, FCN1, STEAP3, CKLF, PLEKHB2

Column: pcbi.1005633.s004.xlsx-Table_S2-Unnamed_490
Caption: different, e.g., there were 1553 sDNB genes for adult s7, 696 for adult s5 (**S2 Table**)  sDNB and early-warning signals based on single sample.(XLSX)  Click here for additional data file
Genes (6): GNG7, S100G, GBP2, MAGEA10, DNAJC13, ICAM1

Column: pcbi.1005633.s004.xlsx-Table_S2-Unnamed_491
Caption: different, e.g., there were 1553 sDNB genes for adult s7, 696 for adult s5 (**S2 Table**)  sDNB and early-warning signals based on single sample.(XLSX)  Click here for additional data file
Genes (7): CHIC2, CLEC1A, USP15, PRDX4, RB1, RWDD1, MPDU1

Column: pcbi.1005633.s004.xlsx-Table_S2-Unnamed_492
Caption: different, e.g., there were 1553 sDNB genes for adult s7, 696 for adult s5 (**S2 Table**)  sDNB and early-warning signals based on single sample.(XLSX)  Click here for additional data file
Genes (7): NLGN1, PLPBP, KIF2C, ELMO2, HLA-DRA, R3HCC1L, CDC50A

Column: pcbi.1005633.s004.xlsx-Table_S2-Unnamed_493
Caption: different, e.g., there were 1553 sDNB genes for adult s7, 696 for adult s5 (**S2 Table**)  sDNB and early-warning signals based on single sample.(XLSX)  Click here for additional data file
Genes (7): TMEM258, PRPF18, CXCL9, ODR4, SMAD1, SLC17A5, NR4A3

Column: pcbi.1005633.s004.xlsx-Table_S2-Unnamed_494
Caption: different, e.g., there were 1553 sDNB genes for adult s7, 696 for adult s5 (**S2 Table**)  sDNB and early-warning signals based on single sample.(XLSX)  Click here for additional data file
Genes (7): PSME1, SLC25A10, DPYS, ADAR, FOXF2, UBA3, PRDX1

Column: pcbi.1005633.s004.xlsx-Table_S2-Unnamed_495
Caption: different, e.g., there were 1553 sDNB genes for adult s7, 696 for adult s5 (**S2 Table**)  sDNB and early-warning signals based on single sample.(XLSX)  Click here for additional data file
Genes (7): MT4, SLC25A21, ECHDC1, PKN2, PRKAG1, ESF1, CDKN1C

Column: pcbi.1005633.s004.xlsx-Table_S2-Unnamed_496
Caption: different, e.g., there were 1553 sDNB genes for adult s7, 696 for adult s5 (**S2 Table**)  sDNB and early-warning signals based on single sample.(XLSX)  Click here for additional data file
Genes (6): GALC, EXO1, RBM8A, MYDGF, AP1S2, PGAP1

Column: pcbi.1005633.s004.xlsx-Table_S2-Unnamed_497
Caption: different, e.g., there were 1553 sDNB genes for adult s7, 696 for adult s5 (**S2 Table**)  sDNB and early-warning signals based on single sample.(XLSX)  Click here for additional data file
Genes (7): ARAP2, MAPK8, CDK17, P2RX7, HIVEP1, DARS1, MOB1A

Column: pcbi.1005633.s004.xlsx-Table_S2-Unnamed_498
Caption: different, e.g., there were 1553 sDNB genes for adult s7, 696 for adult s5 (**S2 Table**)  sDNB and early-warning signals based on single sample.(XLSX)  Click here for additional data file
Genes (7): CNTN2, IPO4, ARRB1, GPR65, MLF1, GLRX3, FAM8A1

Column: pcbi.1005633.s004.xlsx-Table_S2-Unnamed_499
Caption: different, e.g., there were 1553 sDNB genes for adult s7, 696 for adult s5 (**S2 Table**)  sDNB and early-warning signals based on single sample.(XLSX)  Click here for additional data file
Genes (6): CA1, FFAR2, SZRD1, GTF2H5, GTPBP1, EEF1D

Column: pcbi.1005633.s004.xlsx-Table_S2-Unnamed_500
Caption: different, e.g., there were 1553 sDNB genes for adult s7, 696 for adult s5 (**S2 Table**)  sDNB and early-warning signals based on single sample.(XLSX)  Click here for additional data file
Genes (7): EXT1, ATP5MJ, FGR, MST1, RSL1D1, CD164, ALDH1A1

Column: pcbi.1005633.s004.xlsx-Table_S2-Unnamed_501
Caption: different, e.g., there were 1553 sDNB genes for adult s7, 696 for adult s5 (**S2 Table**)  sDNB and early-warning signals based on single sample.(XLSX)  Click here for additional data file
Genes (7): PHLDA2, CPM, PDXK, LSM6, COLEC12, UIMC1, SPATS2L

Column: pcbi.1005633.s004.xlsx-Table_S2-Unnamed_502
Caption: different, e.g., there were 1553 sDNB genes for adult s7, 696 for adult s5 (**S2 Table**)  sDNB and early-warning signals based on single sample.(XLSX)  Click here for additional data file
Genes (7): FAM234B, SRGN, S100A12, CCL2, APOBEC3G, MPC2, H2BC14

Column: pcbi.1005633.s004.xlsx-Table_S2-Unnamed_503
Caption: different, e.g., there were 1553 sDNB genes for adult s7, 696 for adult s5 (**S2 Table**)  sDNB and early-warning signals based on single sample.(XLSX)  Click here for additional data file
Genes (7): FOXL2, ORM1, FOLR2, TMSB10, DOCK4, NET1, TNIP2

Column: pcbi.1005633.s004.xlsx-Table_S2-Unnamed_504
Caption: different, e.g., there were 1553 sDNB genes for adult s7, 696 for adult s5 (**S2 Table**)  sDNB and early-warning signals based on single sample.(XLSX)  Click here for additional data file
Genes (7): POLB, HNRNPH2, MIS18BP1, ERLIN1, HMBS, MSRB1, RASGRP3

Column: pcbi.1005633.s004.xlsx-Table_S2-Unnamed_505
Caption: different, e.g., there were 1553 sDNB genes for adult s7, 696 for adult s5 (**S2 Table**)  sDNB and early-warning signals based on single sample.(XLSX)  Click here for additional data file
Genes (7): LRCH1, ALDH7A1, HTATSF1, IL15RA, CEP170, CEPT1, PLAGL2

Column: pcbi.1005633.s004.xlsx-Table_S2-Unnamed_506
Caption: different, e.g., there were 1553 sDNB genes for adult s7, 696 for adult s5 (**S2 Table**)  sDNB and early-warning signals based on single sample.(XLSX)  Click here for additional data file
Genes (7): APOBEC3A, SRPK1, MLX, MTCH2, RAP1GAP, BFAR, MAD2L1

Column: pcbi.1005633.s004.xlsx-Table_S2-Unnamed_507
Caption: different, e.g., there were 1553 sDNB genes for adult s7, 696 for adult s5 (**S2 Table**)  sDNB and early-warning signals based on single sample.(XLSX)  Click here for additional data file
Genes (7): SLC31A2, SELENOP, CKAP4, RNF146, CHMP3, GEM, PPP2R3C

Column: pcbi.1005633.s004.xlsx-Table_S2-Unnamed_508
Caption: different, e.g., there were 1553 sDNB genes for adult s7, 696 for adult s5 (**S2 Table**)  sDNB and early-warning signals based on single sample.(XLSX)  Click here for additional data file
Genes (7): PLEKHB2, CUEDC1, ARPC2, MT4, UBA7, GTSE1, RNF31

Column: pcbi.1005633.s004.xlsx-Table_S2-Unnamed_509
Caption: different, e.g., there were 1553 sDNB genes for adult s7, 696 for adult s5 (**S2 Table**)  sDNB and early-warning signals based on single sample.(XLSX)  Click here for additional data file
Genes (7): MRPS33, ICAM4, NMI, MTMR11, IDH3A, GNAT2, H3C7

Column: pcbi.1005633.s004.xlsx-Table_S2-Unnamed_510
Caption: different, e.g., there were 1553 sDNB genes for adult s7, 696 for adult s5 (**S2 Table**)  sDNB and early-warning signals based on single sample.(XLSX)  Click here for additional data file
Genes (7): DLG2, FGL2, CCR1, TCF4, ARHGAP29, BCL2L13, ZNF410

Column: pcbi.1005633.s004.xlsx-Table_S2-Unnamed_511
Caption: different, e.g., there were 1553 sDNB genes for adult s7, 696 for adult s5 (**S2 Table**)  sDNB and early-warning signals based on single sample.(XLSX)  Click here for additional data file
Genes (7): FCGR2B, CYBC1, IFI30, FLVCR2, MRPL35, IFI44, A1CF

Column: pcbi.1005633.s004.xlsx-Table_S2-Unnamed_512
Caption: different, e.g., there were 1553 sDNB genes for adult s7, 696 for adult s5 (**S2 Table**)  sDNB and early-warning signals based on single sample.(XLSX)  Click here for additional data file
Genes (7): MRM2, BEST1, GLTP, CLCN4, ARHGEF10, ABCA4, ANKRD26

Column: pcbi.1005633.s004.xlsx-Table_S2-Unnamed_513
Caption: different, e.g., there were 1553 sDNB genes for adult s7, 696 for adult s5 (**S2 Table**)  sDNB and early-warning signals based on single sample.(XLSX)  Click here for additional data file
Genes (6): CARS2, UCHL1, BTN2A2, SCAMP1, SLC1A5, LGALS8

Column: pcbi.1005633.s004.xlsx-Table_S2-Unnamed_514
Caption: different, e.g., there were 1553 sDNB genes for adult s7, 696 for adult s5 (**S2 Table**)  sDNB and early-warning signals based on single sample.(XLSX)  Click here for additional data file
Genes (7): ATP6V1G1, BDNF, DPYD, ABHD10, PRDM1, MIA3, AP3B1

Column: pcbi.1005633.s004.xlsx-Table_S2-Unnamed_515
Caption: different, e.g., there were 1553 sDNB genes for adult s7, 696 for adult s5 (**S2 Table**)  sDNB and early-warning signals based on single sample.(XLSX)  Click here for additional data file
Genes (7): RNASEL, SERTAD3, FUT4, SMG1, ZNHIT1, DDX3Y, MRPL3

Column: pcbi.1005633.s004.xlsx-Table_S2-Unnamed_516
Caption: different, e.g., there were 1553 sDNB genes for adult s7, 696 for adult s5 (**S2 Table**)  sDNB and early-warning signals based on single sample.(XLSX)  Click here for additional data file
Genes (7): STX18, CENPA, SOX2, RIGI, ZNF267, LTA4H, MAGEC2

Column: pcbi.1005633.s004.xlsx-Table_S2-Unnamed_517
Caption: different, e.g., there were 1553 sDNB genes for adult s7, 696 for adult s5 (**S2 Table**)  sDNB and early-warning signals based on single sample.(XLSX)  Click here for additional data file
Genes (7): ATF3, COX6B1, PGPEP1, CMA1, CAPZA2, TCF4, TTI1

Column: pcbi.1005633.s004.xlsx-Table_S2-Unnamed_518
Caption: different, e.g., there were 1553 sDNB genes for adult s7, 696 for adult s5 (**S2 Table**)  sDNB and early-warning signals based on single sample.(XLSX)  Click here for additional data file
Genes (7): OSGEP, NEIL3, FKBP4, GPX2, HYPK, N4BP1, TGM1

Column: pcbi.1005633.s004.xlsx-Table_S2-Unnamed_519
Caption: different, e.g., there were 1553 sDNB genes for adult s7, 696 for adult s5 (**S2 Table**)  sDNB and early-warning signals based on single sample.(XLSX)  Click here for additional data file
Genes (7): DNAJB4, TFAP2A, NOTCH4, AKR1A1, SCG2, KPNB1, CD86

Column: pcbi.1005633.s004.xlsx-Table_S2-Unnamed_520
Caption: different, e.g., there were 1553 sDNB genes for adult s7, 696 for adult s5 (**S2 Table**)  sDNB and early-warning signals based on single sample.(XLSX)  Click here for additional data file
Genes (7): FOXL2, HNRNPH2, CENPE, PGGT1B, RNASE3, BTN2A2, RNF114

Column: pcbi.1005633.s004.xlsx-Table_S2-Unnamed_521
Caption: different, e.g., there were 1553 sDNB genes for adult s7, 696 for adult s5 (**S2 Table**)  sDNB and early-warning signals based on single sample.(XLSX)  Click here for additional data file
Genes (7): IRAK4, STOML2, MVB12B, SNRPD3, AP1S1, SLC66A2, IMPA1

Column: pcbi.1005633.s004.xlsx-Table_S2-Unnamed_522
Caption: different, e.g., there were 1553 sDNB genes for adult s7, 696 for adult s5 (**S2 Table**)  sDNB and early-warning signals based on single sample.(XLSX)  Click here for additional data file
Genes (7): ACOT9, CD3D, MAP3K7CL, AXL, PANK2, SNX10, IFNA21

Column: pcbi.1005633.s004.xlsx-Table_S2-Unnamed_523
Caption: different, e.g., there were 1553 sDNB genes for adult s7, 696 for adult s5 (**S2 Table**)  sDNB and early-warning signals based on single sample.(XLSX)  Click here for additional data file
Genes (7): MYH6, CUL1, TGFBI, NDUFB3, GLRX, MAX, TRIM2

Column: pcbi.1005633.s004.xlsx-Table_S2-Unnamed_524
Caption: different, e.g., there were 1553 sDNB genes for adult s7, 696 for adult s5 (**S2 Table**)  sDNB and early-warning signals based on single sample.(XLSX)  Click here for additional data file
Genes (7): MRPS12, HIPK3, TSC22D2, GH2, CCN5, BAZ1A, GLIPR1

Column: pcbi.1005633.s004.xlsx-Table_S2-Unnamed_525
Caption: different, e.g., there were 1553 sDNB genes for adult s7, 696 for adult s5 (**S2 Table**)  sDNB and early-warning signals based on single sample.(XLSX)  Click here for additional data file
Genes (7): TMEM123, CEMIP2, CFI, ADRB2, CDKN2C, RAB27A, DMAC2L

Column: pcbi.1005633.s004.xlsx-Table_S2-Unnamed_526
Caption: different, e.g., there were 1553 sDNB genes for adult s7, 696 for adult s5 (**S2 Table**)  sDNB and early-warning signals based on single sample.(XLSX)  Click here for additional data file
Genes (7): FN1, IFRD2, HEPH, FUT9, NOD1, TRIM22, PDK1

Column: pcbi.1005633.s004.xlsx-Table_S2-Unnamed_527
Caption: different, e.g., there were 1553 sDNB genes for adult s7, 696 for adult s5 (**S2 Table**)  sDNB and early-warning signals based on single sample.(XLSX)  Click here for additional data file
Genes (7): IFNGR2, TMEM165, UBXN4, LRRTM4, SLC35F6, NT5E, PPP1R12A

Column: pcbi.1005633.s004.xlsx-Table_S2-Unnamed_528
Caption: different, e.g., there were 1553 sDNB genes for adult s7, 696 for adult s5 (**S2 Table**)  sDNB and early-warning signals based on single sample.(XLSX)  Click here for additional data file
Genes (6): ATP6V1B2, MTCH2, ST3GAL5, YIPF5, NOL3, CLIC4

Column: pcbi.1005633.s004.xlsx-Table_S2-Unnamed_529
Caption: different, e.g., there were 1553 sDNB genes for adult s7, 696 for adult s5 (**S2 Table**)  sDNB and early-warning signals based on single sample.(XLSX)  Click here for additional data file
Genes (6): CHIT1, NSD2, H3C4, RFC2, CD55, AKAP7

Column: pcbi.1005633.s004.xlsx-Table_S2-Unnamed_530
Caption: different, e.g., there were 1553 sDNB genes for adult s7, 696 for adult s5 (**S2 Table**)  sDNB and early-warning signals based on single sample.(XLSX)  Click here for additional data file
Genes (6): POPDC3, NRAS, CYBC1, OXR1, TNFSF15, ZNF749

Column: pcbi.1005633.s004.xlsx-Table_S2-Unnamed_531
Caption: different, e.g., there were 1553 sDNB genes for adult s7, 696 for adult s5 (**S2 Table**)  sDNB and early-warning signals based on single sample.(XLSX)  Click here for additional data file
Genes (6): ZNF654, P3H4, MID1, AP3S2, S100A9, NDUFB6

Column: pcbi.1005633.s004.xlsx-Table_S2-Unnamed_532
Caption: different, e.g., there were 1553 sDNB genes for adult s7, 696 for adult s5 (**S2 Table**)  sDNB and early-warning signals based on single sample.(XLSX)  Click here for additional data file
Genes (6): APOBEC3F, PCBD1, ERBB3, WIPI1, KCNJ2, TIMELESS

Column: pcbi.1005633.s004.xlsx-Table_S2-Unnamed_533
Caption: different, e.g., there were 1553 sDNB genes for adult s7, 696 for adult s5 (**S2 Table**)  sDNB and early-warning signals based on single sample.(XLSX)  Click here for additional data file
Genes (6): PNMA2, TUFT1, ENSA, CYFIP1, NSL1, DDX3X

Column: pcbi.1005633.s004.xlsx-Table_S2-Unnamed_534
Caption: different, e.g., there were 1553 sDNB genes for adult s7, 696 for adult s5 (**S2 Table**)  sDNB and early-warning signals based on single sample.(XLSX)  Click here for additional data file
Genes (6): UQCRB, LMTK2, HSPA8, HOXA5, EDEM2, VPS9D1

Column: pcbi.1005633.s004.xlsx-Table_S2-Unnamed_535
Caption: different, e.g., there were 1553 sDNB genes for adult s7, 696 for adult s5 (**S2 Table**)  sDNB and early-warning signals based on single sample.(XLSX)  Click here for additional data file
Genes (6): LGI1, KCNMB1, DPYD, VNN2, MKRN1, CENPM

Column: pcbi.1005633.s004.xlsx-Table_S2-Unnamed_536
Caption: different, e.g., there were 1553 sDNB genes for adult s7, 696 for adult s5 (**S2 Table**)  sDNB and early-warning signals based on single sample.(XLSX)  Click here for additional data file
Genes (6): CUL1, ANXA3, H3C2, LPIN2, HLF, STK16
